Paper: PMC7324672
Gene lists read by software from the paper's tables and supplementary files (Rummagene). Names were converted to human gene symbols, whatever the organism studied; row order is not kept.

Column: Table_1.xlsx-GO-BP_detail-Gene_Symbol
Caption: ester hydrolase activity. The significantly enriched GO terms are shown in Figure 3A and **Supplementary Table S1**  Click here for additional data file
Genes (139): ADRA1D, ARHGDIA, ARL2, ATP6V1C1, ATXN1, AXIN2, BAG5, BCL2L2, BDNF, BECN1, BNIP3L, BTG2, BTRC, CACNA1C, CACNB2, CALCR, CAPZA2, CARM1, CBFB, CBLB, CD164, CDC42EP2, CHKA, CHST1, CITED2, CLASP2, COLQ, COPS2, CREBL2, CRHBP, CRKL, CSDE1, DCLK1, EFNA1, EIF2B5, EIF4B, ELOC, ETS1, FKBP5, FOXG1, FURIN, GABRB1, GATA4, GATAD2A, GCLC, GIT2, GNAI2, GNAI3, GOSR2, IGF2R, INSR, IRAK2, IRS1, KCNAB1, KCND2, KCNJ12, LY6E, MAP2K1, MAP3K12, MAPK3, MAPRE1, NDN, NDST1, NEFL, NFYA, NPTN, NPTX1, NR3C1, NT5E, NTF3, NUDT4, OPRK1, PAWR, PCDHA1, PCDHA10, PCDHA2, PCDHA3, PCDHA4, PCDHA5, PCDHA6, PCDHA7, PCDHAC1, PCDHAC2, PDIA6, PEX3, PGAP1, PHLDA3, PIK3R2, PLCL1, PLPP1, PPARGC1B, PPM1B, PPP2CA, PPP2R1A, PPP6C, PRKAR2A, PTBP1, PTH, PTPN21, PTPRR, RAB35, RAD23B, RAF1, RPS6KB1, RRAD, SCN8A, SCN9A, SERINC1, SERPINE1, SGK1, SIAH2, SLC25A22, SLC25A3, SLC6A1, SMAD7, SPTBN2, ST3GAL6, STC1, SYN3, TBP, TDG, TGFBR3, TNFAIP1, TNFRSF11B, TOB1, TUSC3, TWF1, UBE2I, UBE2V2, UHMK1, UNC5C, VAPA, VEGFA, VPS33B, WIPF1, YWHAE, YWHAG, YWHAH, YWHAZ

Column: Table_1.xlsx-GO-CC_detail-Gene_Symbol
Caption: ester hydrolase activity. The significantly enriched GO terms are shown in Figure 3A and **Supplementary Table S1**  Click here for additional data file
Genes (137): ACTC1, ADCY3, ADGRL2, ADRA1D, ANK3, ANKRA2, ARHGDIA, ATP1B4, ATP6V1C1, ATXN1, AXIN2, BNIP3L, CACNA1C, CACNB2, CALU, CAPZA2, CARM1, CASK, CBX3, CD164, CDC42EP2, CELSR3, CFAP45, CITED2, CLASP2, CLIP2, COPS2, COPS8, CREBL2, CRHBP, DCLK1, DDIT4, DGKZ, DYNC1LI2, EFNA1, EIF2B5, EIF2S1, EIF4B, ERRFI1, FN1, FURIN, GABRB1, GALNT3, GATAD2A, GIT2, GLS2, GLUD1, GPM6A, HAS2, HNRNPU, IDH1, IGF2R, INSR, IRAK2, IRS1, ISOC1, JUN, KCND2, LY6E, MACROH2A1, MAP3K12, MAPRE1, MATR3, MGAT2, MMD, NEFL, NEFM, NFIA, NFYA, NPTN, NR3C1, NT5E, OPRK1, PCDHA1, PCDHA10, PCDHA2, PCDHA3, PCDHA4, PCDHA5, PCDHA6, PCDHA7, PCDHAC1, PCDHAC2, PDCL, PDIA6, PEX3, PGAP1, PLPP1, PPARGC1B, PPP2CA, PPP2R1A, PPP6C, PRKAR2A, PTBP1, PTPN21, PTPRR, RAB11A, RAB21, RAB35, RAD23B, RAF1, SCN8A, SERINC1, SIAH2, SLC12A2, SLC25A22, SLC25A3, SLC5A3, SLC6A1, SLC6A9, SPTBN2, SRPRA, ST3GAL6, SULF1, SUMO3, SYN3, TBP, TDG, TGFBR3, TRAK2, TSPAN1, TUSC3, TWF1, TXNIP, UBE2I, UBE2V2, UHMK1, VAMP1, VAPA, VAT1, WBP11, WEE1, WIPF1, WIPI2, YWHAB, YWHAH, YWHAZ

Column: Table_1.xlsx-GO-MF_detail-Gene_Symbol
Caption: ester hydrolase activity. The significantly enriched GO terms are shown in Figure 3A and **Supplementary Table S1**  Click here for additional data file
Genes (79): ADGRL2, ADRA1D, ATP6V1C1, B4GALT6, BDNF, CACNA1C, CACNB2, CASK, CDC42EP2, CELSR3, CHKA, CRKL, DCLK1, DGKZ, DLL1, DUSP1, EFNA1, EIF2B5, EIF2S1, EIF4B, GABRB1, GALNT3, GNAI2, GNAI3, IGF2R, INSR, IRAK2, IRS1, KCNJ12, MAP2K1, MAP3K12, MGAT2, MMD, NR3C1, NT5E, NUDT4, OPRK1, PAWR, PGAP1, PGK1, PIK3R2, PLA2G15, PLPP1, PLPP3, PON2, PPARGC1B, PPM1B, PPP6C, PTH, PTPN21, PTPRR, RAB35, RAB3B, RRAD, SCN9A, SERINC1, SERPINE1, SGK1, SLC12A2, SLC25A22, SLC25A3, SLC30A4, SLC5A3, SLC6A9, SMAD7, ST3GAL2, ST3GAL6, STC1, SULF1, TNFRSF11B, TUSC3, TWF1, UHMK1, UNC5C, USP14, VEGFA, YWHAE, YWHAG, YWHAH
